Paper: PMC13594238 (part 1 of 5)
Gene lists read by software from the paper's tables and supplementary files (Rummagene). Names were converted to human gene symbols, whatever the organism studied; row order is not kept.

Column: 41419_2026_9000_MOESM1_ESM.pdf-0-gene
Genes (32): AGT, AKT1, ALDH1A2, CLU, DKK4, E2F6, FAM217B, H1-7, H3C14, HORMAD1, IHO1, IQCF2, KATNAL1, KLK1, MED28, MFSD6, MTHFR, NDUFA9, NELFA, PDCD10, PIGT, PRSS41, RALY, RPL7, SLC25A30, TBC1D3D, TBC1D4, TBC1D8, TBX18, TLR10, ZBTB38, ZNF626

Column: 41419_2026_9000_MOESM1_ESM.pdf-1-MUC13
Genes (34): ACTR1A, AFM, ANKRD42, CKMT1A, CLTB, CNPY3, CPEB4, DIRAS3, DISC1, FAM193A, FHAD1, FOXI2, FUT9, GIT1, HNRNPC, KLHL14, KRT24, MAGOH, MLXIPL, OR2Y1, OR52B4, PDLIM2, PGPEP1L, POTEM, PPID, PTPN18, RAB19, SELENOO, SPDEF, SYNJ2, TAPBP, TRPV4, TXNDC8, UBE2U

Column: 41419_2026_9000_MOESM1_ESM.pdf-2-PTK2B
Genes (35): ABCC2, ACOT1, AGAP9, ALX4, ANKRD50, ARHGAP12, ASH1L, BCAR3, CCDC97, CFB, CNN1, CYP19A1, DNAJB1, DPF2, EIF3D, FAM168A, FAM193B, FBXO25, GSTM1, HOXA1, NPAS2, OR52I1, PRKD2, PTPN14, RALGAPA1, RPS18, SEMA7A, SLC25A51, SLC41A1, SLC7A8, TEX46, TMEM181, TNNC2, U2AF1, WNT8A

Column: 41419_2026_9000_MOESM1_ESM.pdf-3-TBC1D2B
Genes (35): ADAT3, CATSPER4, CCAR1, CCAR2, CFHR4, CLEC1A, CNOT7, DAG1, FAM184A, FCHSD1, GOSR1, HLA-DQB1, KCNAB2, MC4R, MED31, NT5DC3, OMG, OTOR, PPCS, PPL, PRMT2IP, RAB36, RCAN1, REPIN1, RPL27A, RPS4Y2, SELPLG, SHTN1, SLC22A24, ST14, TEX261, TSSK6, TXNL1, UBE2K, ZNF705A

Column: 41419_2026_9000_MOESM1_ESM.pdf-4-MTRNR2L3
Genes (35): ANP32B, API5, ARID1A, BCAP31, CASKIN1, EIF4G1, EVPLL, FLVCR1, GCNT4, GPHRA, HDX, HPRT1, IFIT1, KGD4, KRTAP12-4, LDHC, LYNX1-SLURP2, MAGEB16, MCU, NTF3, PELI3, PIAS2, PKNOX2, RAD54L2, RNF133, RRAD, SCT, SESN3, SLAMF8, SPACA3, STX7, ZBTB32, ZFYVE1, ZNF43, ZNF704

Column: 41419_2026_9000_MOESM1_ESM.pdf-5-CIRBP
Genes (35): BATF, CHEK1, FEZF2, GAPVD1, GOLGA2, HERC5, JADE1, KIF25, LIN52, LOXL4, MAB21L4, MBOAT4, NCMAP, OR6B2, OR9G1, POLR2J2, RAET1E, RDX, RETREG2, RNF19A, RPL18, RPTN, SIAH2, SLC1A3, SOCS1, STOX2, SYNJ2BP-COX16, SYNPO, TLDC2, TLE2, TNPO1, UTP4, VPS35, ZNF436, ZNF552

Column: 41419_2026_9000_MOESM1_ESM.pdf-6-L3MBTL4
Genes (36): ASMT, ATN1, CCT6B, CD69, CEP135, CLIP3, CMKLR1, COX4I1, DCAF12L2, DUSP22, FARP2, FGF4, GTF2IRD1, HSDL1, KRT18, LMBR1, MAP1LC3B2, MED9, METAP1, MISP3, NACC1, NKX2-2, ONECUT2, OR2T1, OR2T34, PATZ1, PFDN2, PSMB4, RAB2B, RNF24, RPL13A, S100A6, SEMA4C, SH2D4A, VCX, ZNRF4

Column: 41419_2026_9000_MOESM1_ESM.pdf-7-RAB29
Genes (35): ADIPOR1, BEX4, CCDC66, CELSR1, DDX50, EFCAB10, ERCC3, FSHR, GOLGA7B, GRHPR, H1-4, HAO1, HCLS1, HSF1, IGSF3, JUN, LPL, MADD, MCMBP, MEX3D, MIOX, MMP25, NBPF4, NPPA, OR2T10, PDE8B, PDZD9, PEBP1, PLPP3, RHOF, RPL41, SHE, TAS2R38, TUBB2A, ZYG11B

Column: 41419_2026_9000_MOESM1_ESM.pdf-8-PRELID1
Genes (36): AMDHD1, ANKRD10, AP2A1, BAG3, CABP5, CAMK1G, COL6A2, COPE, CORO1B, CYB5R2, DOK1, DPRX, EMILIN1, FAM151B, FZD1, GNAI1, GPRIN1, GRAMD1A, HNF1B, INA, KLHL38, KMT2D, LILRA1, MID2, MPV17L2, MYH11, OLA1, PCSK5, PSTPIP1, RUNX1T1, SLC49A3, SMARCD2, TMED9, UTP15, WNT16, WWP1

Column: 41419_2026_9000_MOESM1_ESM.pdf-9-C7orf61
Genes (34): AKAP12, CLASRP, CTCF, DBR1, EIF1AY, ESX1, FAM156B, FAP, GALNT14, H4C15, IL15RA, IL17REL, KLHDC2, LRRC72, MAP3K7CL, NAPA, PAFAH1B1, PIP5K1A, RAB33A, RASSF1, RPS14, RPS23, SALL2, SEMA4A, SESTD1, SLC43A3, SOX15, SSBP1, TEX14, TMTC3, UPF1, WFDC1, ZNF35, ZNF354A

Column: 41419_2026_9000_MOESM1_ESM.pdf-10-MYL1
Genes (36): AGPAT2, CAMKK2, CDT1, CTSV, DAPK3, DPEP3, EID1, EIF3J, ERFL, FOLR2, GARIN2, GNPDA1, KLHL20, MMP12, OR10H2, OR4D5, OR5B2, PHC1, PHYHD1, PPIA, PRAC1, PRRG4, RASAL2, RBIS, SEC61B, SIX4, SPCS1, SPTLC2, SUCLG2, SUDS3, TECRL, UBA52, UCK1, ZNF587B, ZNF695, ZNF878

Column: 41419_2026_9000_MOESM1_ESM.pdf-11-GPC3
Genes (36): ADAMTS5, AP5Z1, ARHGEF40, ASCL1, AZU1, BMAL2, CARHSP1, CASD1, CCL22, CDRT15L2, CECR2, CHD5, CST9L, CTNNA1, DPP9, DUSP10, DUSP7, ERVFRD-1, FAM216B, FNDC4, GFER, HOXC13, HSP90AA1, IFITM10, LTBP2, NAA20, OR2G6, OR2T6, PCMT1, RPL35A, SALL3, SFTPB, SMPD2, SPATA6, UBE2W, ZBED11

Column: 41419_2026_9000_MOESM1_ESM.pdf-12-SRGAP2
Genes (36): AFF1, AFG2B, AHSP, ALYREF, APBB1IP, BLID, C11orf86, C6orf15, CABP4, CCL15, CDC25B, CHD4, DCAF4L2, DESI1, DNAJC15, ESYT1, GEN1, GOLGA5, GPR157, HDAC11, HDAC3, HELB, HSBP1, KCNJ18, LPAR1, MLLT10, MORN5, MRNIP, MTCL1, PRDM13, PRRC2B, STYXL2, TENT5A, TEX12, TFDP3, ZNF280D

Column: 41419_2026_9000_MOESM1_ESM.pdf-13-EIF3F
Genes (35): ABCA5, ADH7, ANKK1, AP4E1, B9D1, BLZF1, C3orf85, CIB4, CNDP2, EZH2, FRMPD3, GMNC, H2AC19, KIAA1143, KLC1, LIPT2, MMP1, MMP15, NKX1-1, NSG1, PDCL2, RPL13, RSPH9, SENP6, SLC25A46, SMAD3, SMG6, SOCS2, SYT11, TAS2R42, TBCC, TEX44, TTLL10, ZNF100, ZNF90

Column: 41419_2026_9000_MOESM1_ESM.pdf-14-MSLNL
Genes (36): AANAT, AKR1C4, ANO5, ANO6, ARHGAP26, CCDC85C, CFAP96, DMRTB1, EPS15, FAM111B, FREY1, GGT7, HNRNPDL, KCNQ5, KRTAP10-7, MPPE1, MRGPRX3, MRPL22, NBPF12, NPBWR1, OR4X1, PFN3, PLXND1, PNPT1, PRR20G, RBPMS, RPL7L1, SDF2, SERPINA11, SLC38A8, SRI, SSU72L5, TMEM204, YIPF3, ZNF143, ZNF683

Column: 41419_2026_9000_MOESM1_ESM.pdf-15-KCNQ1
Genes (35): ANKUB1, ATP5MJ, C18orf32, CCDC74A, ERP27, F8A2, GABRE, GPI, H2AC17, HORMAD2, IGFL2, LAIR1, LHX8, LRCH4, METRN, MYDGF, NFRKB, NNAT, NPIPB8, PHF21A, PTBP1, PUM2, RAB4A, RPL31, RTN4R, SDK2, SLC20A1, SLC25A6, SNRPG, TLK1, TM4SF19, TUBB3, WNK2, ZMAT2, ZNF709

Column: 41419_2026_9000_MOESM1_ESM.pdf-16-CTC1
Genes (34): APOBEC3G, BEAN1, C10orf62, C4BPA, CDC23, CDH22, CDR2L, CYB5R3, DMXL2, EDARADD, EPM2AIP1, GRM2, HM13, HRCT1, KANSL1, MS4A18, NETO2, OR6M1, OTOP1, PRCP, PRR9, SCAND1, SERTAD1, SPMAP2, TENM1, TOMM20L, TULP2, UBR7, WT1, XAGE5, XKR6, ZHX2, ZNF492, ZNF586

Column: 41419_2026_9000_MOESM1_ESM.pdf-17-TOP1
Genes (36): AIG1, ANK3, ATP2B2, CD70, CIAO3, DEFB134, EPN2, EZHIP, FBXO30, FOXO3, GFM1, GH1, GNL2, H2BC17, HACL1, HBA2, KRT14, NLRP13, PCNX1, PEX13, PKIG, PLBD2, PRKCG, PSG11, RERE, RGMB, RPLP1, SEPHS2, SFMBT1, SGSM2, SLC27A3, SMYD1, STAT5A, THBS4, TSGA10IP, TSPAN13

Column: 41419_2026_9000_MOESM1_ESM.pdf-18-CGB7
Genes (35): BBC3, CADM3, CCR10, COMMD9, CREBL2, DIPK1C, DOCK6, H1-8, HADHA, HSPA8, IL34, INTS10, MAJIN, MCPH1, MMP10, MUSK, MYF6, NELFCD, NPTX2, OR2A7, OVCH2, PEAK1, PHGDH, PPP4R3B, PRG4, PRKCD, PSMC3, QSOX2, RGS18, RTN3, TEX13C, TFEC, TFF1, TOMM22, ZNF548

Column: 41419_2026_9000_MOESM1_ESM.pdf-19-MORN3
Genes (35): ABCF1, ADRB1, ANTXR2, BTF3, BUD31, C10orf105, C9orf50, CA11, CLCN7, COG5, CYP11B1, DYNAP, GGTA1, HNRNPA1, ITGA9, JPH2, KAT8, LMTK1, LSR, MECP2, OR56A5, OR5AN1, PLD1, PLPPR2, PRSS33, RBM43, RMDN2, SARNP, SDC1, SLC2A12, SOX5, SPRED1, ZBTB24, ZNF296, ZSWIM8

Column: 41419_2026_9000_MOESM1_ESM.pdf-20-MIS12
Genes (35): ALKBH8, AMY1B, CDK11A, CSNK2A1, DIO3, DNAJC10, EGLN2, GNAS, GPIHBP1, IFI35, INAVA, ISG20L2, IVNS1ABP, KMT2C, KRTAP12-2, LOC102723475, LRFN5, LTAP1, MESP2, MOXD1, NCR3, OR10J1, OR8H2, PPP1R15A, PRKAG3, PRR23B, SMIM41, SUSD1, TMEM132A, TRIM17, TUBA3E, YARS1, ZCWPW2, ZNF333, ZNF726

Column: 41419_2026_9000_MOESM1_ESM.pdf-21-OR52N1
Genes (36): ANO9, BRMS1, CAMK2N1, CGGBP1, CMTM4, CNGA3, CPEB2, CYP3A7-CYP3A51P, DDX43, DUSP1, FABP3, FERRY3, GMPPB, H1-10, HAUS8, HTR2B, IQSEC2, KCTD11, MTMR1, MVD, NUPR2, NXPH1, NXPH4, PRPS2, PTK2, RIC8A, SEC31A, SLC26A6, SYNGR1, TMEM151A, TTN, VPS13C, VRK2, WDR91, YJU2B, ZNF276

Column: 41419_2026_9000_MOESM1_ESM.pdf-22-C7orf26
Genes (35): APC, APOBEC3A, APOM, BEND4, BPIFA1, BTD, CACNA1H, CD200R1L, DCAF4L1, DEFB135, DNAJB13, DST, ETNK2, HIPK2, HOXA10, IRAK1, KRTAP9-6, LMAN1L, LRPPRC, MYOD1, NSA2, PDLIM7, PIAS3, PRAME, PTPRK, RFWD3, RHOT1, RPL27, SAMD4A, SAV1, TFF2, THAP9, TMEM233, TMEM259, ZNF682

Column: 41419_2026_9000_MOESM1_ESM.pdf-23-ASB17
Genes (35): ABHD4, ACTL10, ANKHD1, ARHGAP11B, ASDURF, C3orf62, CLMP, CLSTN1, DCTN2, FCGR3B, FCRL4, FGD4, HABP2, KARS1, MEMO1, MON2, OR4F6, PBDC1, PEX11B, PON2, PRSS22, RAP1GAP2, RBM5, RFX5, RNF111, RPS9, SPAG4, SPINT1, STARD8, TK2, TMEM203, TNFSF11, TNIK, VSTM2A, ZNF44

Column: 41419_2026_9000_MOESM1_ESM.pdf-24-N4BP2
Genes (36): ADCYAP1R1, BLCAP, CCDC3, CCM2L, CRYBA2, CTAGE8, CXorf66, DENND4A, ENO4, FGD1, GAPT, GPR82, GTF2E2, HID1, HTR3A, IFITM2, KCNU1, LACRT, LRRC37A2, MARVELD2, MMD2, NAT14, NKPD1, NPIPA3, OR9I1, OXA1L, PRPF38B, PRSS57, PTPRU, RCC2, STEAP1, TINF2, TMEM89, ZNF507, ZNF7, ZSCAN12

Column: 41419_2026_9000_MOESM1_ESM.pdf-25-EMB
Genes (35): ACER1, ADORA3, ARL5C, ASB15, ATP6V0A1, CEP57, CHORDC1, CIMAP3, DGKE, DLGAP3, EIF5A, EPOP, GPR33, H2AJ, HTRA4, IL20RB, MFAP2, OR7A5, OTUD7A, PBLD, PHEX, PKP3, PLEKHH1, PLRG1, PML, RAPGEF6, RSL1D1, SEC14L6, SLC35E3, SLC35G1, SNX20, TAF4B, TNKS, TUB, VSIG2

Column: 41419_2026_9000_MOESM1_ESM.pdf-26-RHCG
Genes (34): ABI2, ADAM15, ADO, APOBEC2, ARHGAP30, ARMC12, ATP6V1G3, ATXN3, CEP152, CKM, CSPG4, FAN1, FGF13, GPR22, IGBP1C, ISG15, MAGED4, NAV1, NSMAF, OR5B12, OR7E24, PHOSPHO1, PITPNM3, SH3BP5, SIPA1L2, SMAD5, SPEG, STMN2, TET3, TMEM37, TOMM5, TRAPPC8, USP48, ZCCHC3

Column: 41419_2026_9000_MOESM1_ESM.pdf-27-HIVEP3
Genes (34): ANKRD37, ARMCX5-GPRASP2, ATOH1, AWAT2, CAMK2B, CHRNB1, CLN3, DHPS, DHX35, FCHO1, GALNT4, GLMP, GPT2, HTR1B, IFT20, IGF2, MAMDC2, MARCHF3, MATN1, MINDY2, MPHOSPH10, MRPL32, MUC21, PCDH12, PHACTR1, RHOU, RPL23, RPL23A, RSBN1, SCAMP2, SFR1, SLC25A13, SPATA22, ZNF189

Column: 41419_2026_9000_MOESM1_ESM.pdf-28-NDST1
Genes (36): ADPRS, ATG9B, C15orf61, CAPN6, CCDC62, CHP2, CLDND2, CLEC12A, HARBI1, HOXD10, IL12RB1, IL18, INSM1, KLK4, PHKA2, PRPF3, PRR11, PSMD3, RAB28, RFLNA, SAA1, SBNO1, SCAF4, SFRP2, TINCR, TMEM202, TRPC5OS, TTC9B, TUSC1, UBR5, UCHL1, UNC5B, ZBTB35, ZNF414, ZNF614, ZNF641

Column: 41419_2026_9000_MOESM1_ESM.pdf-29-CD47
Genes (35): AGBL1, APOBEC1, APOC2, BAP1, C12orf42, C12orf71, CCT4, CES1, CSTL1, GGA1, GGA3, HCAR2, HTR2C, LIPA, LIPF, LRRC75A, MRPL16, MRPL54, MTUS1, POU2F2, PWP1, RNF10, RPP21, SLC36A1, SMARCC1, STK35, STXBP5, TFAP2D, TICAM2, TMEM38A, TREML1, TSLP, TUG1, WAS, YJEFN3

Column: 41419_2026_9000_MOESM1_ESM.pdf-30-RPL32
Genes (35): AIRE, ANHX, AXIN1, BRAT1, C2orf66, CALR3, CD36, CHIT1, CTXN2, DDIT4, DDX1, DDX42, FAM167A, FCGRT, FOXD4L6, GRIP2, HOXA4, KCNG3, LEP, MAPK13, MARK2, MBNL1, METTL21C, NCBP3, NUDT3, PC, PTPRQ, RHOB, SCG2, TMEM88, TRRAP, TSPAN4, UPK3B, USP19, ZNF804A

Column: 41419_2026_9000_MOESM1_ESM.pdf-31-ASCC1
Genes (36): ACTR1B, ADAM10, ADGRL3, C12orf43, C1QTNF12, CHAT, CPXM1, DNAJB12, EEF1D, EIF4A3, FGF19, FIP1L1, H2AZ1, H3C4, HNMT, IL26, LYPD2, MCM9, MFN2, MUC2, NAF1, NCBP2L, NTN1, PDLIM5, PHACTR4, PPM1N, RP9, RPS15A, SLC25A34, TH, TMEM229A, TRIM64B, TRPS1, TUSC2, UGP2, ZDHHC6

Column: 41419_2026_9000_MOESM1_ESM.pdf-32-CISH
Genes (36): ASTN1, C11orf52, C1QTNF9B, C8orf58, CD99, CDK14, CPPED1, DCUN1D1, DMRT1, EBF4, ENOPH1, FBXO45, FEZ1, GC, GHITM, GLMN, IPO7, LAMC3, LOXL3, LRRC37A, MAOB, MSANTD1, NIPSNAP3A, OR1G1, PHETA1, PNMA5, PPP2R1B, RETREG3, RPS6, SPATS1, SRPK2, TMEM200B, TWIST2, XTBD1, ZCRB1, ZNF787

Column: 41419_2026_9000_MOESM1_ESM.pdf-33-TCERG1
Genes (34): BIRC6, CACYBP, CNR1, COX16, CSNK2A2IP, DNM2, DSC2, EIF5AL1, FUCA1, GARIN3, GJA9, HSPBAP1, KCNJ15, LGALS14, LIF, LSAMP, METTL22, MME, MPHOSPH6, MYH15, PEX19, PSMC3IP, RGS19, RPS25, SI, SLC22A6, SLC35A1, SLC71A2, SLC7A6OS, THAP4, TM9SF4, TMEM92, TWF2, XRCC3

Column: 41419_2026_9000_MOESM1_ESM.pdf-34-GKN1
Genes (35): ABI3, ARSA, B4GALT7, C5orf22, CCDC32, CLTA, CSF3R, CTAGE6, ELP2, ETV3L, FASTKD2, FAU, FNDC3A, FPR3, GSTA1, IARS2, IPMK, KCNJ5, KCNN1, LHFPL2, NBPF14, NLRP6, NOTCH2NLR, NTMT2, OR8G1, OSCAR, PBX3, PIANP, PSG9, PWWP3B, RAB13, RAB8A, REPS1, TRIT1, ZBED3

Column: 41419_2026_9000_MOESM1_ESM.pdf-35-CATSPER1
Genes (35): CCDC144A, CD7, CDH24, CPE, CWF19L2, DHX34, FSD2, GPC4, GPKOW, GPN1, GRM8, HMGB4, HRK, HSPH1, HTR3D, INO80C, ITGAX, LRRC70, MBOAT7, METTL18, NKAP, NMI, NPIPA9, NSUN3, SF3A2, SLC5A7, SPMIP1, SSU72L2, STAG1, TMEM106B, TNFAIP6, TTPAL, XPC, ZNF441, ZNF770

Column: 41419_2026_9000_MOESM1_ESM.pdf-36-C2CD4B
Genes (35): ARHGAP10, ARHGAP11A, BRF2, EFCAB3, EPN3, HOXA7, KCNH3, MAPKAPK3, MBTD1, MYZAP, NETO1, NR4A2, NUDT13, OR2J2, PDCD1LG2, PDXK, PLEKHH3, POPDC3, PPP2R2B, PRSS21, PSMB1, RHOD, RNF187, SMCO4, SPESP1, TM6SF1, TNFRSF11B, TSBP1, TXNDC17, UGT2B4, VPS37A, WASHC5, WNT10A, XKRX, ZCCHC2

Column: 41419_2026_9000_MOESM1_ESM.pdf-37-FKBP15
Genes (35): ANO7, C1QTNF9, C20orf202, CRIPT, DLGAP4, EXOSC1, GALNT12, GFAP, GNAT3, GSTO1, HIPK4, IL36A, IRAG2, IRF5, LAMA5, LGALS12, LRIG1, NPTXR, PCNX2, PHLPP2, PSTK, RBM34, RNGTT, RTL5, SEL1L3, SELE, SLC22A8, SLC30A8, SSTR2, UCP2, UXT, VCX3B, YEATS4, ZNF280C, ZNF383

Column: 41419_2026_9000_MOESM1_ESM.pdf-38-CCNDBP1
Genes (36): ADSS2, AKAP7, ANKRD28, ATP6V0E1, BRIX1, CD207, CDAN1, CHPF2, DCLRE1B, DDX52, ELP5, FABP4, GGTLC2, GPSM3, GSC, JPH1, KCNA4, KLF2, KLHL6, LMF2, MATCAP2, NACA2, NCAPH2, NEXMIF, NLRP2, OR52I2, P2RY2, PSAPL1, PSMD2, REM2, SMIM19, SNX21, SNX5, TMPRSS13, UHRF2, ZNF823

Column: 41419_2026_9000_MOESM1_ESM.pdf-39-PTCHD1
Genes (36): ABTB1, AMN1, CBLL2, CSNK2A3, CT45A5, DUSP2, ENSA, GATC, HEATR9, HOXA2, IFNA2, INHBA, INHBE, JAML, KDM5A, KIDINS220, KIF18A, KLHL12, KRTAP10-4, LYSET, MUC20, NOL3, OR1E2, PRLR, PRR7, RAB6B, RNF217, RUNDC3B, SFXN5, SIGLEC11, STIM2, TM4SF1, TMC3, TOPORS, UGT2A3, ZNF266

Column: 41419_2026_9000_MOESM1_ESM.pdf-40-CLDN24
Genes (34): AKTIP, ANKRD29, APPL2, CALHM4, CHML, CLIP4, CNPY4, DERA, DSTN, GOLGA6L6, HDHD5, HTD2, KCP, KRT12, LRCH1, MAP3K13, MEOX1, MOSPD1, NRXN3, OR52N4, PAGE2B, PRSS3, RIF1, SLC1A1, SLC22A1, SLC9A7, SMIM38, TAS2R43, TMEM11, TPBGL, TXNDC9, ZFP36, ZNF254, ZNF394

Column: 41419_2026_9000_MOESM1_ESM.pdf-41-VRTN
Genes (35): APCDD1, CCND2, CENPN, CGB5, CLDN7, CLPSL2, DOP1A, GPR37L1, GRIP1, HOMER3, KCTD8, MRPS15, MTHFS, NGB, OBI1, OXT, PCDH1, PSMB2, PTCH1, RHNO1, S100A4, SART3, SCEL, SGK3, SLC36A3, SMAD4, SPDYE17, SPRYD7, TIGD3, TMEM247, TPSD1, TRIAP1, XIRP1, YWHAG, ZNF408

Column: 41419_2026_9000_MOESM1_ESM.pdf-42-PHF5A
Genes (36): ANKRD61, ARFGEF1, ARG1, CAMTA2, CCDC38, CHRNA7, CKLF-CMTM1, CLEC2L, DNASE1L1, GIPC3, GNA15, GPX5, HNRNPH1, IFNA21, IGDCC4, IMPDH1, ITPK1, KIF21A, LAMA1, LCE5A, LIMS1, LRRC55, LY6G6C, MEGF10, MPDU1, PIP5K1C, PLEKHD1, RUNDC1, STX4, SYNGR3, TBX1, TMEM248, TRIOBP, VGLL1, VGLL4, ZHX1-C8orf76

Column: 41419_2026_9000_MOESM1_ESM.pdf-43-RHOV
Genes (36): ACO2, ARHGAP29, ATP6V0D2, C4BPB, CR2, CRK, CUZD1, CWH43, EVC, FAM222A, FERMT2, HGD, KDM6A, KMT2A, LDAF1, LILRA2, MMP17, MRPS18A, MTNR1B, NFKBID, PANX1, PCGF1, PDGFC, PLEKHS1, RASSF6, RBM24, RPAP3, RPRM, SERAC1, SPAG5, TNFSF13B, UNC45B, USP29, XRCC6, YWHAE, ZNF526

Column: 41419_2026_9000_MOESM1_ESM.pdf-44-FIBIN
Genes (34): ADCY3, ADNP, ARL4D, BMP1, C10orf67, CHD9, CLPX, COL14A1, ENDOD1, FCRL5, FMR1NB, GIGYF2, HSD11B1L, IK, IL36G, IRX1, KBTBD6, LIMS4, MTHFD2L, MX1, NGEF, NGLY1, PALLD, RNASE9, SAXO5, SMAP1, SMCO2, SRP9, SUN2, TMEM174, TMEM272, TP63, TUBGCP3, ZNF304

Column: 41419_2026_9000_MOESM1_ESM.pdf-45-TRIM59
Genes (35): AP2M1, CCKBR, CYP51A1, DENND3, DNHD1, DVL3, EIF4E1B, FSTL3, GJC2, GOSR2, GPATCH2, IL10, IL18R1, ITGB1BP2, LRRC42, MALSU1, MATN4, MTERF4, NKX1-2, OTX2, PARP4, PEF1, PI15, POLK, PPP3CA, REC8, RGP1, RNFT2, RTN4RL2, TUBB8B, ZIC4, ZNF432, ZNF467, ZNF575, ZXDC

Column: 41419_2026_9000_MOESM1_ESM.pdf-46-ADCY4
Genes (36): AGO1, BMP3, C1orf50, CCNYL1, CHRM4, CPNE7, DHRS12, DNLZ, DPH3, FGL1, IFT52, L3MBTL3, LINGO4, MOS, MSRB3, NAB1, NRP1, OXSM, PSMB3, PTGER4, PTGES3, RB1, RPAIN, RPL37A, RTP4, SEC13, SLC16A4, SLC37A2, SLC52A1, SMAD1, SPEM1, STX16, TMEM51, TMIGD2, TXN, XDH

Column: 41419_2026_9000_MOESM1_ESM.pdf-47-PLLP
Genes (36): ADAMTSL2, ALOX5, C11orf24, CABP2, CPLX1, DRC3, DSP, DYDC1, EID2B, FARP1, GAD2, GTF2A1L, H3C1, HBE1, ITGAV, LCN8, MC5R, NANS, NBPF26, NOBOX, PAWR, POMGNT2, RGS4, RNF44, RNFT1, RUBCN, SDK1, SLC27A6, SLC7A2, SMPD4, SOWAHA, SPATA32, TIMM17A, TM4SF5, TPPP2, WDR44

Column: 41419_2026_9000_MOESM1_ESM.pdf-48-SMIM26
Genes (34): ANKRD1, ARHGAP31, ARMH1, ARSH, C1QTNF1, CACNA1D, CASP1, CERS6, CNR2, DARS1, DLX2, FAM86B2, FBL, FLOT2, FUT1, IRAK4, LILRA4, LIMD2, MEPE, NRP2, NT5E, OGT, PMM2, PUM1, RPL29, SCUBE3, SERINC2, SMYD2, SYNE2, TGDS, THOC1, TMEM208, TMEM212, TSPAN7

Column: 41419_2026_9000_MOESM1_ESM.pdf-49-NECAB3
Genes (35): B3GNT2, CACNA2D2, CELSR3, CMYA5, COX6A2, COX8A, CSHL1, DUSP15, EGR4, EXT1, GNPTG, GRIN3B, HKDC1, HROB, HSP90AB1, IGLL5, KLHL17, KRT8, LCN6, MAEA, NFATC3, NKX2-3, OOSP2, OR10P1, OR6N2, OXCT1, PIGX, PKP1, POSTN, RTL8A, TRAPPC3L, TRIM32, VPS29, ZFP57, ZNF260

Column: 41419_2026_9000_MOESM1_ESM.pdf-50-DDOST
Genes (35): ARPC3, ATP6V0B, BHLHE23, BRMS1L, CDK11B, CENPH, COL17A1, DSPP, ETV5, FAAH2, FHIP1B, GABRD, MAGEA4, MIS18BP1, MVB12B, NYX, OR4X2, PAEP, PLAAT4, POMK, PPP1R1B, PRSS58, PSMB7, SCIMP, SCML2, SHISA2, SNRPC, TCEAL6, TFRC, TKTL2, TOMM70, VASN, XCL1, ZCCHC24, ZFP30

Column: 41419_2026_9000_MOESM1_ESM.pdf-51-ELAVL4
Genes (36): ABCD4, ALDOB, AP4S1, ARB2A, C20orf144, CYP46A1, DEF8, DUOXA2, EDRF1, FAM187B, HOXA6, IKBIP, LAMB4, LENG9, LGALS7B, MKRN1, MMP20, MROH2B, MVP, NAP1L5, NCALD, PRSS12, PVALB, RALGAPA2, RAVER1, SEC14L5, SLC44A2, SLCO2A1, SNRPB2, TMEM109, TP53INP1, TRAPPC2B, TRPM6, USP24, ZDHHC21, ZNF286A

Column: 41419_2026_9000_MOESM1_ESM.pdf-52-YIPF7
Genes (36): ATG9A, C19orf47, CFAP53, CPVL, ECHDC3, ENPP4, EXOG, FCN1, FKBP5, FNDC10, GMPS, HGSNAT, HRH2, HSPA4L, HYLS1, ITM2A, ITM2C, LATS1, MBTPS2, MEGF11, MRPS5, MTHFD1L, NLGN3, NQO1, NUDT19, PPAN-P2RY11, PPP1R3A, PRKRA, PTMA, RPS6KA3, SETD9, SHMT2, SLC26A3, SMDT1, TCEAL3, THEM5

Column: 41419_2026_9000_MOESM1_ESM.pdf-53-POU5F1B
Genes (35): ANP32E, AP2A2, ATP6AP1, BTBD19, BTG2, C11orf91, CACNA1G, CARM1, CYLC2, DDX19A, DSG4, ESAM, GABRA6, GALR2, GAREM2, HCAR3, HSD17B3, IKZF2, IP6K1, MBP, MTMR3, NKAIN1, NTSR2, PDE6A, PSMB6, PTGFRN, RAB5B, RABEP1, RPL38, SNF8, SPTBN1, TEF, TNMD, UQCRB, ZDHHC12

Column: 41419_2026_9000_MOESM1_ESM.pdf-54-BIRC2
Genes (35): AMOTL1, APOF, ARL2BP, CAPG, CDCP1, CFAP99, CYB5B, DBNL, FAM170B, GANAB, GPR32, GRB14, HBQ1, HMG20B, HNRNPD, IBA57, KDSR, KIF20B, KIF2A, KRTAP5-1, LACC1, MEGF6, NOB1, NUGGC, PGLYRP1, PTF1A, PYGL, RCAN2, RPL5, S100A2, SKA1, STX18, TCFL5, UTS2, VPS54

Column: 41419_2026_9000_MOESM1_ESM.pdf-55-NF1
Genes (35): AADACL4, APOBEC3B, CCDC110, CD9, CDCA5, CDH26, CDK15, CHD8, CHTOP, CRKL, DPP10, DPPA5, ECSCR, EIF5A2, ELOA, ETFB, FBXO47, GNAZ, H1-0, HHLA2, IFIH1, INSYN1, KCNK2, KDM2B, MRPS24, RAB6D, RAB7A, RSPO3, SLC47A1, STXBP1, TACC2, TLR5, TMEM200C, WRN, ZSWIM2

Column: 41419_2026_9000_MOESM1_ESM.pdf-56-YTHDF2
Genes (35): ANAPC2, BCAP29, BRF1, CLASP2, CYBA, DCLK1, GBX2, GMCL2, GPATCH2L, GPR155, H2AC18, HYCC1, IL22RA1, KLK3, KSR1, M6PR, MOB3C, MTSS2, NOP10, NPHS2, NUP153, PATL2, POU3F1, PRKAB1, ROPN1L, RPS26, RWDD3, SACM1L, SDC2, SLAMF9, SMC6, SPO11, TECPR1, TPH1, TRPV2

Column: 41419_2026_9000_MOESM1_ESM.pdf-57-PARP14
Genes (35): BMP6, C18orf63, C1orf54, CAMSAP1, CBLC, CCNH, CERS4, CHRNE, CLVS2, CYP2A6, DPEP2NB, FOXO6, HIGD2B, IFNB1, ISY1, LDLR, MANSC4, MCHR2, NOL12, NUPR1, NXF1, OR6C75, PABPC4L, PDE6C, PEAR1, PHB2, PNISR, PRR35, RPL4, SETD3, SLC25A21, SLC46A2, TUBA1B, VIPR2, XPR1

Column: 41419_2026_9000_MOESM1_ESM.pdf-58-SBSPON
Genes (35): ABHD12B, ADCY8, ADGRD2, BTBD3, C1QL1, CD244, CNKSR2, CSRP1, DBX2, EVPL, EXOC5, FAM124B, FTO, GNAQ, GPRC6A, HGFAC, HIGD2A, HMGN4, KANK3, KRT13, MMP14, MS4A12, NT5C2, NUTM2G, OR7C2, OSR1, POC1B, PRRX2, PTPN9, SERINC5, SNX3, TARDBP, TSKU, ZFP82, ZNF274

Column: 41419_2026_9000_MOESM1_ESM.pdf-59-EVX1
Genes (34): ANKRD34C, ARFGAP1, BRWD1, BZW2, C1orf210, CCNE2, CD2AP, CDK2AP2, CHGA, CIZ1, CLPTM1, COX7A1, CPEB3, DDR1, DHX29, GNG11, GTF2IRD2, HEBP1, HELQ, KLRC2, MUSTN1, NCF1, OAT, OR52E5, PDCD6IP, PEX5L, PXYLP1, RAB11A, SLC5A6, SNAP25, SPDYE3, TMEM219, TREM2, ZNF629

Column: 41419_2026_9000_MOESM1_ESM.pdf-60-RPS11
Genes (36): ABCC8, ARHGAP23, BAZ1B, BBX, BMP4, CAMSAP2, CDA, COL15A1, DACH1, FABP5, FBRSL1, FGL2, FILIP1L, GTF3C6, ICA1L, IGSF8, KCNN2, KIF26A, LDHAL6B, LIN54, LUM, NFE2L3, NR3C2, OR6T1, PGAM4, PKN2, PPP2R2D, SEC24C, SLC25A53, SNX33, SP4, SULT1C4, TCF25, TP53I11, UBE2V1, ZNF264

Column: 41419_2026_9000_MOESM1_ESM.pdf-61-GABARAPL2
Genes (35): ADAM18, ARHGAP21, ASB14, CELA2B, CELF3, CHST10, CNIH4, CNTN6, DEFB136, DKK2, DRG2, FBXW7, GAA, GRK2, INSR, MARVELD1, MED8, NDUFB4, NIFK, NLRP14, P3H3, PCNX3, PHLDA3, PLPP6, RARS2, RPL6, SERTM2, SHISA7, SIVA1, SRSF2, SYCP3, TAC4, USP9X, ZNF275, ZNF724

Column: 41419_2026_9000_MOESM1_ESM.pdf-62-PSG7
Genes (35): ABHD14B, AEBP2, ASMTL, BABAM1, BPIFC, BRPF3, C11orf42, CALB2, CCDC126, CLIC3, CNGA1, CYP27C1, DCTN5, FAM20A, FOXC1, GJA8, GUCA2A, IRAG1, LUC7L, MANSC1, MS4A7, MYO1G, NACA, NSUN7, NYAP1, OSBPL2, PIGR, QPRT, SCAMP4, SFMBT2, SND1, STX6, UBE4A, ZNF367, ZNF670

Column: 41419_2026_9000_MOESM1_ESM.pdf-63-SF3A3
Genes (35): ABHD12, ABRA, ACKR5, ACTBL2, ADPRM, ANKRA2, ATG4D, CCDC25, CYP39A1, FCER2, FOXI3, H1-6, KDM4A, KHDRBS3, LAIR2, LEMD1, LRP2BP, LYVE1, NEURL1, NUP210L, OTOP3, PRKAG1, PTPRM, RCN1, SARM1, SLC36A2, SNX13, STMP1, TARS1, TMEM62, TMEM74, TTC32, TUBA1C, WDR5B, ZNF45

Column: 41419_2026_9000_MOESM1_ESM.pdf-64-TCP11
Genes (35): BTNL8, CLPS, CRAT, DICER1, DIPK2A, DLEC1, EPB41L1, EPHA3, FCRL2, GALNT17, GTPBP2, KCNK17, KDM4B, KLHDC8A, KLHL11, LAMTOR5, MAP1LC3A, MFN1, MKLN1, MYOT, NODAL, NTNG2, OR4B1, PSTPIP2, QRSL1, RPL12, SLA2, SPATA2L, TARM1, TAS2R46, TMEM245, VDAC3, ZNF354B, ZNF460, ZNF469

Column: 41419_2026_9000_MOESM1_ESM.pdf-65-TUBA3C
Genes (35): ACOT2, AGAP6, ALKAL2, ATP5F1E, C11orf97, C1QTNF4, C6, CATIP, CDK1, CETN2, CRIP3, DSCAML1, ETV6, FOSL1, HDAC4, IGBP1, IKBKG, LRRK1, MTF2, NCOR1, OR11A1, PARP12, PFN2, POGZ, RAI14, SMIM9, TEX30, THNSL2, TIAM1, TIPE1, TMEM220, TTC8, TTLL9, XCL2, ZBTB25

Column: 41419_2026_9000_MOESM1_ESM.pdf-66-MAPKAPK5
Genes (36): ARHGAP1, ARL6IP6, CCND1, CNOT4, EMC6, FAM131A, GJB7, GPR42, GPR68, GRAMD1C, GTF2E1, HNRNPA2B1, IL2RA, KRTAP12-3, LRIG2, LRRC37B, MS4A4A, MSGN1, NSDHL, OR52M1, PHRF1, PLCD4, PPDPF, PRDM7, PTGDR2, PTHLH, RAB27A, RBBP7, SIDT1, SPRR2F, SPTBN5, VDAC2, ZBTB41, ZBTB7B, ZFAND1, ZNF396

Column: 41419_2026_9000_MOESM1_ESM.pdf-67-SUMO3
Genes (36): ABLIM1, AP2S1, ARL1, ATP5MGL, B4GALT3, CHMP6, CIMAP1D, CTSW, DLX4, EMD, EZH1, FZD2, GNG8, HES3, LMO2, MICA, MIF4GD, MS4A5, NSMCE2, OR8G5, OVOL1, PRL, PUS3, RHBDF2, SEPTIN8, SLC22A7, SMTNL2, TMEM184C, TMUB2, TNRC6A, UGT1A8, UQCRC1, VCX2, ZGRF1, ZNF689, ZNF728

Column: 41419_2026_9000_MOESM1_ESM.pdf-68-ARSJ
Genes (35): ACADS, ARHGAP19, ATF7IP, BUD13, CIAO2B, CREB3L3, EPHA1, EPHB2, EXOC1, G6PC2, GKAP1, GOLGA8G, HOOK1, IFI44, IRS4, KLK7, KRT3, MBD1, MRPL9, MS4A8, OR5H14, PAQR7, PDLIM1, PPP6R1, RAB11FIP1, RAB6A, RNF130, SBF2, STX2, SYPL2, TDRD1, TMEM126B, TMEM216, TMTC2, UQCRH

Column: 41419_2026_9000_MOESM1_ESM.pdf-69-SETD5
Genes (36): ADGRE2, ADH1C, ANP32D, AOC3, ATL2, BRINP2, CBX3, CD46, CRMP1, FUBP3, GALP, GCFC2, GPR151, HOXD12, IL36B, INPP5A, INPP5K, KIAA1586, LSM8, MAP3K9, MARF1, MED27, MEIS1, NLGN2, PIK3AP1, PSMA2, SEPTIN9, SERTM1, SIGLEC12, SLC7A11, SLX1B, SMIM22, TRIM25, TRIP10, UTRN, ZNF525

Column: 41419_2026_9000_MOESM1_ESM.pdf-70-ALDH2
Genes (36): AKAP17A, CDC34, CDK5RAP1, CEP112, CRYBA1, DDHD1, DOT1L, EYS, FBXO40, GRM5, GTSF1, LDLRAP1, LONRF2, LZTS2, NPLOC4, NTSR1, ORC1, PARM1, PGRMC1, PXDN, RDH10, RIMS4, SAFB, SLC13A1, SNX22, STAT2, TCHHL1, TIMM44, TMA7, TMEM114, UNC93A, ZNF366, ZNF428, ZNF740, ZNF836, ZNF865

Column: 41419_2026_9000_MOESM1_ESM.pdf-71-SNTB2
Genes (35): A3GALT2, ACVRL1, ADD1, ADGRA1, ADRB2, ALDH1L2, APH1B, ATP9A, BEX2, CERS3, CHCHD10, CNOT3, CWC27, DNAJC21, FAT1, FBLN2, GPS2, HEXA, IPO5, KRT222, ME2, MOCS3, MT3, MYOZ2, NCAPG, PHF13, PIGBOS1, PLCG1, PPP4R4, PTPN4, SMIM23, SPP1, SRSF9, ZFP37, ZNF502

Column: 41419_2026_9000_MOESM1_ESM.pdf-72-MAPK15
Genes (36): ABRACL, APP, AQP4, CC2D2B, COIL, DAO, DLL4, EFNA1, EFNA3, FOXD2, FRMD6, GIMAP1, GNL1, ITGA7, KDM4F, KTN1, LONP2, MAN1A2, MSX2, NBPF6, NDC80, NDUFA12, NLRP10, ODF1, OTOF, PIK3R4, POLD3, PRDX3, RNF41, SMC4, SNU13, SYCE3, UGT1A10, UNC119B, VPS26B, YTHDC2

Column: 41419_2026_9000_MOESM1_ESM.pdf-73-THOC7
Genes (35): AFAP1L1, ARSB, ATRAID, C5orf52, CLEC2B, CRP, CUL4B, EDN1, EFHD1, GDPD5, GPM6B, HIF1AN, HOXD3, KCTD15, KRT23, LILRB3, LIPT1, MAP4, MIP, MS4A3, N4BP3, NRIP1, P2RY11, PLEKHM3, PORCN, PPP1CA, SLC35D1, SLC35H1, SPDYE6, SRPRB, TRH, URI1, ZNF433, ZNF775, ZNF804B

Column: 41419_2026_9000_MOESM1_ESM.pdf-74-LY6G6F
Genes (34): CDC42EP5, CIP2A, CLEC4D, COX5A, CTXND1, DEPP1, ERV3-1, FBN2, FGF21, GNMT, GPR148, GSAP, HARS2, JUP, MREG, NCAPG2, PLEKHG1, PSCA, QSER1, RBM44, RBSN, RPL37, RPN1, SCGB1D1, SLC16A11, SYNCRIP, TBC1D25, TDRD5, TMEM239, TNK2, VWA5B2, ZAR1L, ZNF34, ZNF600

Column: 41419_2026_9000_MOESM1_ESM.pdf-75-ARMCX5
Genes (36): ANKRD30BL, ATG16L1, BCAS1, C13orf46, C6orf89, CHRNB3, CLDN14, CNIH2, CNST, CYP4F11, DUSP28, EFCAB14, EPG5, ESRRA, FCN2, GABBR2, HILPDA, HNRNPA1L2, HNRNPU, IRF9, LGALS1, MOSPD2, NOTCH2NLC, PCP2, PHLDB2, RBP3, RETSAT, RPP30, SASH3, SLC35D2, STK10, TMED4, TMSB4X, UBOX5, UPK3A, ZC2HC1A

Column: 41419_2026_9000_MOESM1_ESM.pdf-76-ABCC3
Genes (35): ALG5, ANXA3, BST1, CAPN5, CATSPERD, CCDC121, COX19, EIF2AK4, ENTHD1, FCRL1, GDAP2, HOXA13, HTRA1, IGSF6, LYPD4, NEUROG3, OR2J3, PARD6G, PPBP, RASA4, RIPK4, RSPH10B2, RTN4RL1, SLC22A4, SLFN11, SMARCA1, SPON1, STEAP1B, TEX48, TULP4, UPK2, VTCN1, WASHC4, ZNF268, ZSCAN32

Column: 41419_2026_9000_MOESM1_ESM.pdf-77-SKP2
Genes (35): ABCD1, ARHGEF17, C7orf25, CARS1, CCT8L2, CTSG, DAAM2, DPYS, EPB41, GAPDH, GATD3, GBP3, HNRNPCL3, IL31RA, LTK, MFAP3L, NANOGNB, NUTM2B, ORM1, PACSIN2, PARL, PRKCA, PSMC5, RBM14, RESP18, SERPINE2, SLC1A2, SMPX, SMS, TAFA2, TCEAL9, TFF3, TMBIM4, UNC50, ZNF506

Column: 41419_2026_9000_MOESM1_ESM.pdf-78-GPR88
Genes (36): BANF2, BUB1B-PAK6, CASS4, CAVIN1, CCM2, CELA3B, COL13A1, COL7A1, CRISP3, CYB561D1, DCD, GLYR1, GNAT2, H2BC10, IL6R, IRF1, KCNH6, LRRC15, LYZL6, MAP1A, NAAA, PAK1IP1, PEG10, PLG, PRPF39, RCSD1, RPL39L, SACK1F, SHROOM2, SLC15A5, SLC22A10, SMURF2, TGFA, TSC22D1, ULK2, VEZT

Column: 41419_2026_9000_MOESM1_ESM.pdf-79-DRD4
Genes (33): ABHD1, CBL, CD300A, CDC26, CEP55, ENDOU, ETAA1, FNTA, FSD1L, GLRX5, GUSB, ITGB7, KXD1, LHFPL5, OOSP4B, OTUD3, PDIA4, PHIP, PI4KA, RAB3C, RSPH14, SDC3, SH3RF1, SLC25A2, STPG4, TDRD7, TEKT2, TMOD3, UBASH3A, UNC5CL, ZFTA, ZNF282, ZNF417

Column: 41419_2026_9000_MOESM1_ESM.pdf-80-CASR
Genes (35): ABHD14A-ACY1, ADH5, ANGPTL6, APLN, ARHGAP17, BSG, C1R, CCK, COL5A3, COX6A1, CYB561A3, ESS2, ESYT2, GPX4, HNRNPUL1, IFNL3, INSL3, INTS6L, LDHAL6A, OR10K2, OR2T3, PDE4DIP, PDE6G, PDHB, POLR2E, RBFOX3, REEP1, SH3D19, SLCO1B3, SPDYE16, THAP7, TMEM14B, ZC3H12C, ZNF532, ZSWIM1

Column: 41419_2026_9000_MOESM1_ESM.pdf-81-YES1
Genes (36): ABLIM3, BCAM, BGN, CAVIN3, CCDC17, CSNK1D, DOCK5, DYNC1H1, EPPIN, ETDA, GGT5, GNB2, HBM, HTRA3, IZUMO1R, KRT27, KRT85, MPG, NBPF3, NXF3, PLK2, PRR29, RAB42, ROR2, SLX1A, SMIM10, TBC1D20, TBC1D3L, TMED1, TRIM11, TRIM33, TRIM36, TSLIG1, WIPI1, ZMAT4, ZNF888
